Gene lists read by software from the paper's tables and supplementary files (Rummagene). Names were converted to human gene symbols, whatever the organism studied; row order is not kept.

Genes (6): BAG6, C6orf47, CLIC1, GPANK1, MSH5, PRB3
Column: foods-11-03362.nxml--Unnamed_1
Caption: 16 honey samples, distributed into 9 groups, with pollen frequencies of more than 40% (**Table 2**)  Frequency of distribution of taxa in the 23 analyzed honeysHoney GroupG1G2G3G4G5G6G7G8G9G10

Paper: PMC9658496
